Source: Rummagene, which extracts columns of genes from supplementary tables. Genes are given as human symbols even where the study used another organism, and not in the table's order.

Genes (23): ABCD3, ABCA1, ABCG4, ABCC2, ABCG1, ABCA4, TAP2, ABCG2, ABCA3, ABCA10, ABCF1, ABCB1, ABCC1, ABCD1, ABCA2, ABCD2, ABCF3, ABCG5, ABCE1, ABCA5, ABCF2, ABCC6, ABCC9
Column: fmicb-09-00205.nxml--Nomenclature
Caption: ABC domain (accession number: PF00005). The amino acid sequence from all ABC proteins (Table **1**)  Trypanosoma cruzi ABC proteinsABCA1ABCA2ABCA3ABCA4ABCA5ABCA10ABCA11ABCB1ABCB3ABCC1ABCC2ABCC6ABCC9ABCD1ABCD2ABCD3ABCE1ABCF1ABCF2ABCF3ABCG1ABCG2ABCG3ABCG4ABCG5ABCG6ABCH1ABCH2ABCH3Others

Paper: PMC5817095
